Paper: PMC12007679
Gene lists read by software from the paper's tables and supplementary files (Rummagene). Names were converted to human gene symbols, whatever the organism studied; row order is not kept.

Column: iovs-66-4-30.nxml-Table_2-Unnamed_0
Genes (10): F5, F11, F10, F8, ATP5PF, F7, F3, F2, F12, F9

Column: iovs-66-4-30_s008.xlsx-Sheet1-Unnamed_1; iovs-66-4-30_s009.xlsx-Sheet4-Unnamed_1
Genes (6): ARR3, SLC39A5, SCO2, LOXL3, CPSF1, OPN1LW
